Paper: PMC3524015
Gene lists read by software from the paper's tables and supplementary files (Rummagene). Names were converted to human gene symbols, whatever the organism studied; row order is not kept.

Column: 1752-0509-6-S3-S16.nxml--Gene
Caption: high rmod scores are all network hubs with the resulting scores shown in Table **3**  Top-ranking T2D risk genes ordered by their rmod scores in the T2D risk gene protein interaction networkENPP1ESR1IL6IL10GCKHNF4APIK3R1TNFIRS2HNF1APPARGPTPN1IL6R
Genes (13): ENPP1, ESR1, GCK, HNF1A, HNF4A, IL10, IL6, IL6R, IRS2, PIK3R1, PPARG, PTPN1, TNF
